Paper: PMC8252845 (part 12 of 57)
Gene lists read by software from the paper's tables and supplementary files (Rummagene). Names were converted to human gene symbols, whatever the organism studied; row order is not kept.

Column: mmc5.xlsx-TotalGO-Unnamed_53
Caption: Multimedia component 5
Genes (734): SIRT6, ANG, ERBB4, AXL, BCL2L1, FGG, NCOA1, PDCD4, JAG1, CYBB, DRD1, NRAS, IGFBP5, SKI, KDR, EGF, LTF, HDAC8, OLR1, DAPK2, RAB24, EIF4E, PCK1, APC, NDST1, E2F2, CCNE1, HOXB8, BMPR1B, YBX1, ATR, IL10, FOS, BMPR1A, FBN1, ABL1, ARL6IP5, UBQLN1, NEDD9, MAPK7, AXIN2, ACLY, CCNL1, PKN2, ATF4, REV1, INHBB, PTTG1, HOXA5, PIK3R1, GPNMB, INSIG1, POSTN, ADAM9, HOXA10, OTUB1, HPSE, CXCL10, BCL9, LIF, STOML2, CTBP1, TRIM32, TBXT, PTEN, ABCA1, FBXO31, SNAP25, ONECUT2, ACTB, TTK, SLC1A1, ADCY6, YAP1, PDGFRB, CAPN6, TFPI2, RB1, SIVA1, FOXC1, TCF21, RIN2, JMY, WNT4, SMAD2, NFATC3, APAF1, SLC6A3, FOXP3, FOSL1, TGFB1, SDCBP, HBP1, MAP3K8, IRS1, LOXL4, YY1, NCKAP1, INPP5J, FAS, USP14, PLK1, LGALS9, PKD1, CASP3, PROX1, IFNB1, PAM, GDF5, HOXA1, ARL2, THBS1, JAK1, PPP1CC, NODAL, TRIM24, KDM3A, RDH10, CAV1, SRC, CDKN1B, TGFBI, ITGA5, NFKBIA, PIK3R3, RNF183, AKT1, GNA13, ABCB1, HMGA2, MAMDC2, TLE4, POU5F1, GPD1L, BNIP3L, FOXM1, ATXN1, LIN7C, RAD21, HIF1A, TSHZ3, STAT5B, SIX2, CCL20, EEF2K, G6PC1, NR4A3, CPEB1, STK40, COL1A1, CISH, AURKB, CYLD, LEF1, TJP1, ILK, ZEB2, PRKCD, TFAP2A, RAN, SFPQ, JAK2, TCF4, BECN1, N4BP1, LRP6, MYB, MAD2L1, WNT7A, ARIH2, GATA6, ACSL1, RET, RICTOR, SOD2, EGFR, CEBPB, CDKN2A, ILF2, SCARB1, PRKAR1A, TNFAIP3, SMURF1, ALDH5A1, EEF1A2, DKK1, PPARG, FGFR3, MARF1, ANXA1, CACNB2, L1CAM, TFRC, MPRIP, MYC, APOE, ITCH, PXDN, ATP5F1B, CCND2, E2F1, HDAC6, APOC3, ACTR2, SMAD4, UBE2I, EED, LRIG1, IFNG, COL5A2, DEDD, ERBB2, SMO, SOX4, SFRP1, IGF1, RORA, FASLG, SRSF1, CERS2, BID, RECK, VAV3, KDM6B, KCNH1, RAPGEF2, ITGB3, MDM2, TRPS1, KRAS, GATA3, PGR, VCAN, LAMP1, NCSTN, AKT2, SFRP2, ARF4, NCAN, TNKS2, NTRK2, BNIP3, PPM1A, ENG, KSR1, COPS5, PDGFB, MEF2C, CSF1R, ARHGDIB, DAB2, SHC1, CA2, CD82, ATG9A, HLA-G, TRAF4, DLL4, TP63, DOCK4, TP73, RAF1, PTGS2, ELN, VPS4B, CYP7B1, APOB, PRKDC, S100B, GDNF, TF, CDK16, CBLB, NOX4, CCL7, PPM1D, CCNB1, FADD, TRIB3, JAK3, GAPDH, IFI27, HOXB7, MEN1, LZTS1, VMP1, TERF1, RAC1, MYLIP, FSTL1, PTK2B, ACVR1, PDGFC, CHUK, HNRNPD, IL12RB2, CDC14A, GLI3, WNT3A, MMP14, CCNA2, CCDC88A, CREB1, ITGA6, BCL2, ID2, ITGB8, AHR, RAB1A, CASR, GMNN, PRKCH, COL4A1, ANK3, TEX261, SMAD3, PPP1R10, SDHD, CENPF, PAK2, FZD6, DAPK1, CAMK2G, HMGA1, PEBP1, BAX, ING5, PRKAB1, EPHA5, HNF4A, RARB, INPP5F, TP53INP1, RELA, GSTP1, PRMT5, CORO1A, NLRC5, TBK1, RGS2, MAF, POU4F2, MET, FSCN1, PDLIM5, DOCK5, CBL, MALT1, RHOA, TYMS, BMP7, GADD45A, PTGER4, RAB5B, CYP2J2, GSK3B, SIRT2, ATG4B, PDGFA, CPT1A, MAGI2, MAP3K10, CYP2C19, TRAF6, CDK2AP1, MYLK, FOXO3, PLAT, PIAS1, RYR3, DET1, LAMTOR5, SNAI1, ARID3A, PITX1, ELMO2, CREG1, BTK, PBX1, TACC1, RHOC, TNK2, CDK6, VEGFA, FOXA1, DMD, BIRC7, GAS1, FLOT1, EP300, MAP2K1, IGF2, STX1A, RAB13, PIK3CB, MAP2K3, FKBP1B, NR1H3, IL6R, IL1B, MSH3, IRF1, NRF1, CD68, RTN4, MAP2K7, LEFTY1, SHANK2, HTR2C, STK4, PIK3C2A, PPIF, MUC1, HDAC2, IRAK1, SNAI3, MLH1, BMP2, NPAT, SULT2A1, SLC11A2, SEMA4D, SMARCA4, ANXA2, GLI1, FGFR2, NR1H4, HIPK1, TCF3, RAB15, COPS6, SLIT3, TUSC2, SLC6A4, MAP4K3, DDIT4, CTHRC1, TRIM8, LOX, MTPN, GSR, LIN28B, PKD2, RPS6KB1, BRAP, KLB, CCN1, SATB1, METTL3, SRGAP1, ERCC2, PTPRO, MTOR, PTPN11, PHLPP1, CCND1, PAPPA, SYK, SPRED2, PPIB, JUND, ERBIN, PICALM, AR, MMP9, RPL11, SETD2, TRIM68, LPL, KIT, LLGL1, CD40, HES1, CDKN2C, DLL1, CKAP5, NR2E1, EGLN1, SAMHD1, TIMP1, CACNA1C, NOTCH2, PTCH1, MAPK14, CPEB4, VHL, PCNA, IL17RB, NFKB1, FGB, ETS1, CD226, OXTR, LRP1, NOTCH1, RUNX2, CDKN2B, TLR4, ALCAM, BCL2L11, TWIST1, DNM1L, BTG1, CDK8, EGR2, P4HB, TRIM71, MSH6, ATG5, IL12A, PRDM1, ANK2, CDC25A, ICAM1, HNRNPU, TNF, TFPI, FOXO4, TGFB3, ERCC8, ABCB11, JUN, KLHL5, MECP2, CAB39, ITPR1, SMAD1, AKT3, CDH5, CDH2, UBR5, TPM1, ABCG2, HAS2, VEGFC, RXRA, ZNRF3, ABL2, NABP1, KIF23, FURIN, EN2, TOB2, CLU, RAB23, PDGFRA, NLN, CDC42, CCND3, CDC27, TLR2, PLOD3, TLR7, STK11, BASP1, IFNAR1, SOX9, REST, SMAD7, RAB11FIP2, CXCR2, PEA15, BMP6, KCNH2, PIK3CD, PAK1, PTX3, NOTCH3, DEK, ACKR3, NMI, RASSF1, PDLIM7, ACTG1, TERT, CD93, TP53, BCAR1, EDN1, TGFB2, DUSP1, TIMP2, APP, TGFBR2, ARID1A, POLD1, BCL11A, HMGB1, ALOX5, PRKD1, SPDEF, CDK1, IGF1R, PTPN9, UBE2A, ING1, IL25, RASGRP1, MAPK9, ARHGAP12, MAPK8, STIM1, TIAM1, SNCA, MGMT, TSG101, BCL6, SPRED1, ADAM10, CDH1, MYH2, FZD7, HSD17B1, AGTR1, IL4, CDKN1A, BRD7, PIK3CA, S100A9, APOA5, BCL2L2, DTL, PIAS3, GSE1, TBC1D8B, PSMD9, CHD4, RAB27A, WT1, FGF2, IRF7, XRCC2, RASSF8, CCNT1, REL, TGFA, FOXG1, STAT3, PPARGC1A, BNIP2, ARHGEF2, SLC2A1, ATG16L1, DNMT3B, FOXO1, PRKCZ, MSH2, ITGB1, TAX1BP1, DYRK2, SOCS3, ESR1, GRB2, MEF2D, UBE2N, ARID4B, AMFR, DAPK3, MMP3, IL6, BRCA2, IQGAP1, PKP4, CEMIP, PDE4B, DOCK1, DUSP10, BGLAP, IL18, IMPA1, PRDX3, JADE1, HNF4G, PRKACB, GPM6B, TACSTD2, DDAH1, TAF9B, KIF1B, SRF, FZD5, FMR1, BMPR2, CHEK1, MITF, MEF2A, NR3C1, BCL10, SERPINE1, ERN1, CRTC1, HSF2, MBD2, ARL15, PGRMC1, PRKCE, UCP2, ROCK1, TCF7, CAMK2D, DPYSL2, SOCS2, NANOG, SMC1A, MAPK3, XIAP, TICAM2, SEC24D, NFIB, CXCL2, NCOR2, GCM1, TRAF2, CTNNB1, MCM2, PKIA, IKBKB, PRKAA1, COL5A1, SPIN1, KMT5A, ID1, EGLN3, MCM3, CKB, E2F3, MMP2, NAMPT, RDX, CASP8, USF2, CLCN3, SPP1, ACVR1C

Column: mmc5.xlsx-TotalGO-Unnamed_54
Caption: Multimedia component 5
Genes (711): IRF1, REL, CSNK1A1, RAPGEF2, CCNT1, PAK1, SRC, ZFP36, TSG101, FGF7, CKB, MYADM, COPS6, PTK2B, MMP1, IKBKB, IL12RB2, ERBB4, TNFSF10, IL13, DUSP10, PDIA3, GRB2, MAPK7, PIAS1, TNFSF11, FBXO31, PKN2, METTL3, BACE1, CPT1A, LAMP1, HOXC13, COL5A2, RCOR1, MTA1, CARD11, ILK, POU5F1, AURKB, FOXA1, TNKS2, SOX2, CTNNB1, THBS1, MYH2, EIF2S1, ATG7, NOD2, RAD23B, SH3PXD2A, CDK16, RAB11FIP2, CARM1, ABCB11, BCL2, MAD2L1, CXCR2, FZD5, IFNGR1, GDNF, HOXB5, ZIC3, BAP1, TACC3, INSIG1, SNAP25, ATR, ZFYVE9, SNX19, SDC4, DRD1, TCF21, LRP6, MAPK9, HDAC6, ACTB, LOX, RPS7, AKT2, CCND1, FASLG, TREM2, NTRK2, CRTC1, CORO1A, CDK1, ANLN, PRKCD, CCNE1, TSPAN1, WNT4, PPIF, BAX, ACTG1, PALS1, CCNL1, STK11, JAG1, PRKAR1A, EED, STAT5B, KDM4A, ARL6IP5, JUND, SMAD4, PDE4B, MEIS1, HMGB1, KIDINS220, SPI1, CYLD, FGFR3, SIAH1, ITPR1, SMAD2, SULT1A1, RET, PLAU, PXDN, NTRK3, H2AX, YY1, TACSTD2, ITGA11, RHOA, MAP3K10, MAP2K7, CCN1, PPARGC1A, SRF, INHBB, CD24, NR4A2, SOX9, MAP3K8, GREM1, BACH1, SHANK2, PDGFA, HIF1A, VEGFC, PTGER4, HOXA1, PTHLH, CAMK2G, TFAM, ADCY6, FZD6, DHFR, STAT6, GLI1, TXNIP, CD274, PROX1, CXCR4, IGFBP5, CSF1, MYO10, ANXA1, TGFB2, EXOSC2, SKI, PCNA, AMOT, APP, HSF2, HOXB8, PTPN11, ACVR1, RAB13, JARID2, RAB1A, DAPK3, SPIN1, FKBP1B, CYP8B1, PIK3CD, FANCA, TRAF6, RAD21, FGF8, TP53, GNAI3, UCP2, RAD52, UBE2N, NBN, IFNG, DYRK1A, MDM4, REV1, IL6, BCL6, GIT1, FGG, MPL, MEOX2, ALOX5, BCL9, DTL, JAZF1, VHL, BTK, MMP9, GABARAPL1, FGF2, ATM, EPAS1, TOPORS, SOD2, CIT, JUN, BSG, CCL2, SLC6A4, SGPL1, IL18, TRAF2, ADAM10, PRKCE, MLH1, CEP41, MAPK14, SFRP2, MLEC, NR1H3, LPL, ANXA2, PIKFYVE, BASP1, RGS2, GATA3, SPARC, PAX6, PSMD9, SALL4, ZNF513, HTR2C, NANOG, IARS1, CTHRC1, GMNN, IL4, IQGAP1, NR1I2, NAV3, ABL1, BMPR2, RAP1B, ERCC2, CDK6, ITGB8, CTNND1, NAMPT, PAM, HNF4A, NR2E1, NEFL, MCL1, TIMP1, MASTL, CXCL8, RRAS2, HMGB2, GSK3B, TRIB3, ABCA1, SPRY1, ILF2, APOC3, MMP7, RAB1B, MAPK3, CPEB4, SP1, PIK3CG, ITGB3, ISCU, APC, POSTN, VAV3, BTRC, RDX, IRS2, EHD2, NKX3-1, SETD2, S100A9, PIK3C2B, OLFM4, AGO1, SERPINI1, WWP1, CLU, MDM2, APOB, DGUOK, MECP2, PDLIM5, TWF1, TCF7, P4HB, SMAD7, FGFR2, PA2G4, PIK3R1, CCNE2, EDN1, AKT1, ANK3, TLR7, EZH2, ITGB1, BCL2L1, FLOT2, FOXF2, BRD7, FOXP1, TBPL1, ATG4B, NPC1, POU4F2, BNIP3L, IL17A, FOXP3, NCAN, PTCH1, NFKB1, IGF2, NMI, PLAT, GDF5, CTCF, TIMP2, SATB1, FADD, DKK1, LIN7C, EGF, MXD1, SPHK1, RIN2, PPM1A, INPP5D, ARHGEF19, PTTG1, CASP3, SOX6, LTF, PTPN1, CAV1, IL6R, GJA1, TRIM24, STIM1, HSPA1B, EIF4A1, MTOR, KCNH1, SETDB1, TICAM1, ROS1, CHUK, TAF5L, AIP, BID, KIF1B, MSH2, KSR1, CCNT2, E2F1, NCAPG, PIK3CA, XIAP, MALT1, RAB24, ATF4, TRIM68, MAP4K3, PTPRO, AXL, NCOR1, UBQLN1, HRAS, COL3A1, ATG5, BMPR1A, NDST1, ANG, NFKBIB, CAPN6, PRKCB, GLI3, CCL20, EGFR, BECN1, SMAD3, PLK1, UBR5, NR4A3, IL10RA, RORA, SPRED1, G6PC1, EIF2S3, MYCN, TERF1, ASZ1, ERN1, CASR, RAB27A, EPHA2, CYP2C8, MCM2, TFAP2A, MAP3K1, TNFRSF10B, SLC11A2, OXTR, DERL1, FLOT1, GNA13, LGALS9, LATS2, TNIP2, HMGCR, BCL10, MAPK8, PRKCZ, RERE, STAT3, MAGI2, PAX8, PRKD1, CBL, MSH3, PRKAB1, LRP1, PTGS2, IKBKE, CXCL12, SNCA, CAMK2D, ATXN1, DOCK7, CCDC88A, TLR2, NUMB, COPS5, MT1M, GCM1, CDK2, CSF1R, ARF4, SIRT2, TGFB3, ESR1, SOCS6, NR3C1, IL1B, ALDH5A1, KLF12, SAMHD1, ELN, CDK4, WNT1, FGB, SMARCC1, BRCA1, RAB10, SIRT6, MET, CDH2, ETS1, NF1, TRAK1, SREBF1, PTEN, APAF1, RB1, SLC2A4, ADAM12, SPAG9, AKT3, TCF3, APOE, DNMT3A, COL4A2, ITGA6, COL1A2, CDKN1C, ID2, CCNB1, IL33R, MTPN, GSTP1, FGFR1, LEF1, PRKAA1, TP53BP2, HDAC2, GATA6, PROS1, ADCY9, UBE2C, HBP1, CXCL2, CCR6, GAPDH, SLC5A5, JCHAIN, NOTCH2, PKD1, KLF11, XPA, CDKN1A, MTSS1, EEF1A2, RYR3, MAP4K4, CASP8, TAB2, EP300, SERPINB9, RICTOR, PDGFB, TGIF1, SATB2, PARD6A, PSME3, TBXA2R, MSH6, ELMO2, COMMD1, CEMIP, ERBB2, YAP1, ITCH, TNF, YWHAG, FOXG1, CD40, CA2, ACLY, TGFB1, BDNF, KIT, ANK2, LDHA, FOXO4, ARL15, HOXB3, RPS6KB1, TFPI, SCARB1, KLF2, SLIT3, TIAM1, CHEK1, ARHGEF2, NRAS, PSMD10, VEGFA, CYP2U1, GNAI2, AHR, PTK2, PCBP2, PCDH9, BRPF3, AR, FASTK, RRAS, GRM4, SRGAP1, FOXO1, SULT2A1, DLL4, ZEB2, GSR, KLF4, TGFBR2, VPS4B, GPS1, SPDEF, KDM2B, NR1H4, RAN, FAF1, MXI1, RAB18, SERPINE1, TTF1, HSPA8, SDCBP, BMP7, PHLPP1, MTHFR, ARID3A, ONECUT2, TSHZ3, MYB, HOXA5, KDM5B, IGF1, TBK1, LOXL4, FURIN, WNT3A, CDC42, NOTCH3, IRS1, CHD4, TICAM2, CDH1, CDKN2B, S100A8, LIF, CDKN2C, ELF4, THRB, TYMS, RHO, MUC1, HAS2, RAP2A, HOXA9, TP73, RAC1, HOXB7, SNX6, SLC22A3, ITGA5, KDR, MBD2, SUZ12, ECM1, SNAI1, DNM1L, MAP2K1, RASGRP1, RAF1, DAB2, SAP30L, LDLR, SOD1, HNRNPU, PDGFRA, PKD2, HES1, ENG, CD276, CYBB, MTUS1, SFRP4, VAC14, RELA, PDLIM7, PPARA, PIK3R3, IL10, CCNG2, PTPRD, CLOCK, ARPC5, FEN1, RASA1, EGR2, HMGA1, HK2, UBE2I, PICALM, FMOD, CENPF, JAK2, SPP1, MITF, KAT2B, IL12A, PDGFRB, TBCA, E2F3, RXRA, NOS3, CDKN2A, ARHGDIB, TERT, GATM, SOX4, LEFTY1, KRAS, MCC, RAB5A, STAT1, SMC1A, PON1, PPARG, ROBO1, RUNX2, RAD50, PIK3C2A, FRAT1, HOXA7, TAF10, FOXO3, MMP14, JMY, MEF2C, NOTCH1, COL4A1

Column: mmc5.xlsx-TotalGO-Unnamed_55
Caption: Multimedia component 5
Genes (694): INHBB, RAN, ATM, CD93, CD82, PAX8, USP13, KLF15, ID1, RASSF5, RET, EHD2, PAX6, TNFSF10, AKT1, GDF5, SLC5A5, VAV3, ITGA9, TICAM2, GJA1, COL1A2, MED13, BCL10, BCL2, BIRC7, NLK, PROX1, CDK6, KCNH1, ITCH, TP53, STK11, NR3C1, FOXA1, JUN, BRCA1, XIAP, EIF2S1, SCAI, VPS4B, ROCK1, APOE, COL4A1, LEFTY1, KPNA4, ATG4A, ROBO1, IL17RB, PATZ1, PTPN2, HES1, RASGRP1, PTX3, S1PR1, NCOR1, CTNNBIP1, PDE4B, PKN2, MAP2K7, ERBB2, FBN2, DAPK2, ARNT, PRKCZ, USF2, WEE1, IGF2, GSTP1, FOXO1, PRKAR1A, DERL1, LZTS1, EYA1, LRIF1, CPT1A, BCL2L2, ARID2, RAPGEF2, CEMIP, SELE, ATG7, REST, EGFR, CBL, MT1M, KIF1B, ENG, PTCH1, TERT, PRDX1, TIMP2, SUFU, PIAS3, KDM6B, CCND1, KCNH2, UBE2A, BMPR1B, PXDN, BAX, CBLB, BCL6, PTK2, SPI1, CREB1, VHL, PCBP1, PIK3C2A, LIN7C, CYP11B2, DOCK1, APP, UCP2, H2AX, HOXA5, TNFAIP1, ARHGAP26, RGS2, SH3PXD2A, GSK3B, S100A8, CDKN1A, IL11, SLC16A1, ARF4, SOX4, TIAM1, CBX4, IL10, DHFR, NRAS, CXCL10, TGFB1, PPP2R1B, AMOT, NMI, LTF, PPARA, TPM1, SMAD2, TACC3, JUND, MET, TAF10, DGUOK, RORA, MLEC, PRKCH, BCAR1, PSMD9, BMF, MAP4K3, LOXL4, TRIM32, VEGFC, CCL2, HOXB7, NOTCH1, CASP8AP2, DCUN1D2, ACTG1, MTDH, MEF2C, NEDD9, ATF6, TNK2, CCNT1, P4HB, SMAD1, AURKB, RGS5, FXN, SFRP4, NOX4, JMY, MDM4, SPHK1, AKT3, TF, BCL9, GFRA3, UBE2C, SIRT2, NTRK3, EPHA2, CALCR, WT1, RUNX1, SPRED1, GREM1, ZEB2, JAG1, BMP6, ITPR1, FSTL1, PDGFRA, TRIM11, TNFSF13, STAT1, EPHA5, RAC1, HPGD, SPAG9, NBN, NEO1, DUSP1, AGO4, ARHGAP19, ACSL4, TFRC, FKBP1B, CCL5, CYP8B1, CARD11, ACVR1C, IL12A, SLIT3, HNRNPK, SND1, TET3, PLAU, CLU, LGALS9, NPC1, HNF4A, LDHB, YWHAG, HOXC13, NRP2, COL3A1, TICAM1, MAP3K9, SDC4, SMO, IL34, ID2, TGFBR2, PPIF, PRKDC, PDCD10, MAD2L1, PIK3R1, ROS1, CCN2, TFPI, CRIP2, IL25, TIMP1, ABL1, WNT3A, LAMC1, ATG5, PIK3R3, NOD2, TCF7, IGFBP2, TACC1, SFRP2, ZBTB4, IRS2, HMGB1, POSTN, CACNB3, DNM1L, MSH3, YBX1, PDCD4, VDAC1, CACNB2, SLC6A4, DYRK1A, CYP2C19, NRF1, GABARAPL1, HDAC6, GNA13, NR4A3, LDLR, IQGAP1, TIMP3, WNT7A, IKBKB, ETS1, IL6, PRKD1, DYRK2, LEFTY2, RHOB, SYK, IL12RB2, ERBB3, CSNK1A1, PTHLH, ANXA2, N4BP1, FGFRL1, CASP8, GMNN, PRDM1, TSPAN14, FAS, TRAF3, SMAD4, IRF4, THBS1, RAB10, TRAF2, CAPRIN1, GPD1L, NOTCH2, TP63, STAT5B, NR1H3, NF1, RAD21, ARPC3, PTEN, TCF3, ITGB1, MAP3K8, SRR, SMARCC1, FHIT, IL1B, GAPDH, LRP1, CDKN2A, RYR3, SPP1, CCL22, NAIP, PRKAB1, INPP5F, BTG2, BCL2L1, EGLN3, PRKCD, DDIT4, CIT, TBXA2R, TNF, CXCR2, KLF2, SRF, CTNNB1, SERPINE1, RBBP8, TXNIP, UBQLN1, MMP2, DLC1, RAB11FIP2, TRIB3, COL5A2, SIAH1, GPC3, FBN1, RDX, SNCA, RPTOR, APAF1, MYC, SCARB1, STUB1, GCFC2, TNFSF12, PTGS2, MYH2, RNF2, HTR2C, CYLD, MEF2A, KMT5A, BNIP3, FCGR2B, EGR2, HIF3A, GCM1, ARHGEF2, DNMT3B, PRDX3, TRIM24, NODAL, GNAI2, CROT, MYADM, PSMD10, HDAC2, SULT2A1, MSH6, RORC, CADM1, FLOT1, FRZB, RAB24, GOLT1A, SRC, EFNA3, PIK3CG, PDGFRB, GATA6, IL13, DAPK3, ULK1, SAMHD1, SNAI3, CDC14A, SIX2, APOC3, AXL, JCHAIN, MEN1, TLR4, INPP5D, HIF1A, BAMBI, SNAP25, AKT2, FEN1, CDC42, CNR1, LIF, ARL2, MPL, NET1, HSPG2, EPAS1, CLOCK, MAP3K10, EED, FOXG1, ANK3, MSH2, DNAJB11, NR1H4, ADRB1, MTA1, TGFA, MMP9, FGFR3, CLDN1, EP300, CPEB4, SOX2, BMPR1A, RAB18, FADD, FGFR1, EGLN1, TRAF7, RAP1B, SHC1, CREG1, BMPR2, HIPK3, PAK2, MMP16, PLXNC1, SYT1, UBR5, PRKCB, IRF9, TGFB3, BMP2, MLH1, MAPK8, VEGFA, ECM1, CUL2, DRD1, TGFB2, MCAM, LIN28A, MAP3K5, PGR, JUNB, S100A9, ITGB3, ATXN1, WASF3, PTPN11, TP53BP2, RHOA, ATP5F1B, YAP1, DOCK7, KAT2B, CDK1, TP73, TACSTD2, KIT, IL6R, MAP2K3, HOXA7, SNAI1, SDCBP, CCNA2, SP1, MTSS1, ACLY, GATA3, TOPORS, TNFAIP3, NR4A2, FGF2, NTRK2, NFIB, MRE11, RAF1, CCNE1, HLA-G, YES1, OLFM4, CTNND1, FSCN1, AR, RRAS2, INSIG1, RUNX2, LDHA, NCOA3, ZNRF3, ANLN, KDM2B, RELA, HTR1B, HNRNPU, CAV1, CXCL12, MAPK7, PADI2, IRF1, CA2, PPARGC1A, FGG, BIRC5, BMP1, TYMS, PIAS1, CCNB1, CDH2, SNAI2, KDM3A, HPSE, PODXL, HRAS, RBL2, PRKCE, MAPK14, IFNG, PRKACB, SMAD3, HOXB8, JAK2, CAMK2G, MTAP, FGA, RAB5A, TRAF6, TWIST1, LHCGR, TLR2, MAPK9, YWHAZ, DEFB4A, EFEMP2, BTK, SOX9, EGF, SPRY2, TBPL1, PIK3CA, KIF26B, DNMT3A, IL10RA, GRB2, RARB, PHC2, FBXW7, SOCS2, MDM2, CDK4, HDAC1, MAPK3, FOS, IFNAR1, MMP7, PLAUR, KDM5B, FOXP3, ARID3A, PPARG, KRAS, RCOR1, KDR, MCM2, RASA1, TNIP2, ERCC2, RHEB, ESR1, TNKS2, BBC3, FGFR2, PAK1, PCNA, RAB23, KLF13, PSIP1, FOXO3, HDAC4, ALDH5A1, MTOR, LIMK1, BGLAP, EDN1, SMAD7, SOD1, TERF1, HMGA2, PTPN1, HMGCR, IL17A, FOXP1, EMP3, COTL1, CCNT2, WNT4, CASP3, PTK2B, USP14, NAMPT, PCK1, CDKN1B, RPS6KB1, TNFRSF12A, TNFSF11, DKK1, NR2E1, SFPQ, APC, GSR, BNIP3L, PLK1, CDKN2B, GLI1, VAMP2, IGF1R, ARPC5, PDLIM7, NOTCH3, LOX, P2RX5, ILK, ADAMTS6, BECN1, RPS6KA4, PTGER4, CHEK1, NCSTN, TWF1, CUL5, PRKAA1, PLXNB1, IMPDH2, IFNB1, ITGB8, HOXA10, IL4, AMFR, COL10A1, LAMP1, MYD88, AHR, EEF2K, ARID1A, LEF1, ITGA5, LRP6, MBD2, PSME3, MALT1, TGIF2, PPP2R2A, PIK3CD, TGFBR1, LAMTOR5, ADAM10, FZD5, NTF3, ANK2, OLR1, FGF7

Column: mmc5.xlsx-TotalGO-Unnamed_56
Caption: Multimedia component 5
Genes (695): FGFR2, PTPN2, SHANK2, ATXN1, GRM4, POLD1, MET, BBC3, CBLB, ITGB8, SPI1, HNRNPA1, TNFSF13B, UBR5, EP300, JMY, IGF2BP3, CDK4, PRKCH, KIF1B, SNAI1, BCL2L11, SLC22A3, FASTK, FOXC1, MAPK9, LEFTY1, IL13RA1, TGFB1, SREBF1, CDC27, PDGFC, ERBB2, SYT1, YOD1, NOD2, FOSL1, ZBTB4, MMP7, RPL11, HK2, NEFL, STAT3, BID, HOXB8, PTPN11, ITPR1, PRKACB, PRKCD, TNFAIP3, JAK1, TRAF3, IRF7, ESR1, VEGFC, PIK3C2A, CD274, SKP2, FZD5, BACE1, WASF3, CDC14A, DACT3, ABL2, RAX, PGR, ZFPM2, CYP7A1, BCL2, AIP, BAMBI, HBP1, KLB, RAB15, SET, NTRK2, ATG7, STAT5B, NR1H3, COL1A2, AKT3, ABL1, CDKN1B, AURKB, PDE4B, PRDX1, CAB39, IKBKE, VLDLR, GCM1, TNF, RORC, BCL10, NOTCH3, CASP8, CPD, NRAS, IL1B, ITIH5, ARID3A, ARPC5, HSPA1B, MYB, MYD88, ARF4, PTEN, RAF1, LLGL1, PDGFRB, PIK3R3, NPTX1, TP63, TBXT, RHO, RUNX2, STAT1, KRCC1, VMP1, RELA, MSH2, IL6, CD24, PIAS1, DPYSL2, CXCR2, MTSS1, TAB2, ACTR2, TP73, CCR6, FZD6, AGPAT2, ERCC8, RAB5B, EGR2, TRAF6, GPC3, CLDN1, SYCP1, FZD7, PIK3CA, MAPK7, APOE, DLL1, MAPK3, CDK1, TP53, GSTP1, GRSF1, EPHA2, NOTCH2, LDHA, TXNIP, SULT2A1, PA2G4, STAT5A, NEDD9, MECOM, BTK, HMGCR, KDM5B, SIX2, ETS2, S1PR1, BRCA1, CCL1, CRIM1, PAK1, JADE1, FOXG1, CDH2, GLUL, BAX, DUSP1, MRE11, RAB1B, LIN28A, ATM, NASP, CCR1, IRAK1, SLITRK1, FGFR1, ANLN, CDKN1A, FOXF2, IL12A, ITGA11, RET, RAD21, NMI, SGPL1, ATR, VIM, LOXL2, TRAF2, SOD1, PAX8, CYC1, GNAI2, CHEK1, SMAD5, PKD1, SAMHD1, PTCH1, NANOG, ADCY6, ID2, CD226, TRADD, MFN2, CTCF, STK11, MAPK14, SMAD4, ITGA9, SFRP2, DDIT4, DRD1, SOX4, RASGRP1, IGF1R, CACNB2, OTUB1, EED, MMP9, DEFB4A, NEDD4L, YWHAG, PLS1, TGFB3, IRF1, PIK3CG, DNMT3B, GATA3, AR, DAXX, FGF8, TICAM1, RAB11FIP1, IMPDH2, NCOA1, RAD51, EMSY, FASLG, MMP2, NR2E1, SYK, BMPR1B, TRIM11, DAPK3, CNR1, HOXA7, LHCGR, FOXP1, CYBB, YY1, RPS7, DYRK2, EGFR, PON1, LIMK1, PRKAR1A, CCNA2, MMP1, RAPGEF2, CXCL10, CARM1, COXFA4, UBE2I, PBX3, RAB18, ELAVL1, PTPRF, RTN4, PXDN, TFF1, OLR1, UBE2N, IGF1, TWIST1, AKT1, RXRA, LIF, PLXNB1, LEF1, OLFM4, TERT, SRGAP2, TLR2, SOX9, YES1, SAPCD2, GSK3B, MECP2, KIDINS220, DLC1, H2AX, RAB5A, SMAD7, PAK4, MAP3K5, MYLIP, RORA, PARD6A, FZD3, AKT2, BMPR2, EIF4G1, MAPK8, S100A8, TSHZ3, PSMD10, PSMD9, ARHGDIB, MEIS1, DOCK4, CCL2, UBQLN1, MAP3K8, RNF2, MEOX2, EGLN3, TICAM2, PKD2, RB1, HDAC2, UCP2, CYP19A1, TIAM1, DPYD, MDM2, PTP4A1, UGT2B17, PLK1, MEPE, WNT3A, TBC1D2, MTOR, SMC1A, CCND1, APOC3, FOXA1, KLF2, DEFB4B, MSH6, TSG101, SLC1A2, PSME3, FASN, CXCL12, SKI, MMP24, HDAC1, USP13, PRP4K, NRP2, SNX6, NR3C1, LATS2, NR0B1, BIRC5, CDK2, ICAM1, MGMT, ANXA1, ITGA6, HMGB1, CUL5, RHOA, CAMK2D, RHEB, ATP5F1B, RFX6, RAP1B, STMN1, MYO1D, PPARG, KDR, MBD2, SMAD1, CAV1, VHL, ERBB3, FOXO3, BMP1, CLOCK, BNIP3, SRGAP1, ABCG2, ULK1, NCKAP1, YWHAZ, KDM2B, CALCR, HDAC4, DAB2, XRCC5, AMOT, PCK1, DNM1L, CCNB1, ID1, SFPQ, SLC2A4, CCNE1, NR1I2, TCF12, DUSP10, WNT1, NR4A3, PRKCB, DMD, SMARCC1, PBX1, REV1, HNRNPU, CXCR4, TGIF2, CEMIP, ANK2, BCL2L10, BCL9, SIAH1, PRKG1, ATG4B, RUNX3, GRM7, ESR2, PIK3R2, RAC1, MEF2C, SPP1, PCGF2, PRKDC, CREB5, FBXW7, WNK1, HLA-G, BCL2L1, ILK, RAB27A, BCL6, NKX3-1, POSTN, SNCA, HDAC9, PDCD4, ARID4B, DVL1, SOX6, PTK2B, DAPK1, TIMP1, ACVR1, FGA, JUN, LTF, INTS6, COPS5, CIT, PIK3CB, BACH1, INPP5F, RAB10, INHBB, PPARA, GRB2, EGF, PIKFYVE, ARID2, CCNE2, SERPINH1, NEO1, CENPF, POR, SDC4, FXN, TLR4, MYC, IL6R, PPP2R5E, PIK3C2B, S100A9, PITX1, RDH10, CD44, RHOB, CSF1, IRF2, MALT1, BRPF3, GATA6, SRC, BMF, SOCS4, CCND3, CDH1, CD40, MAZ, HIPK3, SPARC, IFNB1, MAP3K1, SERPINI1, SOCS1, NCAN, ITGB1, TBPL1, NODAL, MAP3K10, CDKN2A, CEBPB, PRKAA1, EEF1A2, CASP3, IMPA1, NPNT, CARD11, SERPINB5, PPIF, CADM1, CYLD, HECW2, TNFRSF10B, EYA1, SMAD3, TUSC2, MYCN, SDC1, EIF2S1, KAT2B, TNFSF13, FLOT1, IL4, APP, SERPINE1, GMNN, IL13, SIRT6, GLI3, MLH1, COL4A1, CORO1A, DDR1, IL10RA, SEMA4D, BMP2, ARNT, NR4A2, FBXO8, ERBB4, PDGFB, TRIM8, VEGFA, MSC, IL18, CKAP5, TTK, IKBKB, XIAP, HES1, LAMTOR5, BMPR1A, TYMS, EZH2, ECM1, THBS1, TIMP3, JCHAIN, RDX, BMP7, JAK2, RARB, GLI1, HOXB5, FGG, KCNH1, WNT4, TFRC, GABARAPL1, GDF5, RNF43, TBK1, GRIA2, SMAD2, NCAM1, ZIC3, ETS1, CRTC1, KLF4, PAK2, TCF3, LOX, BTRC, JUND, MTA2, NFATC3, IFI27, TPM1, LRP1, RAN, SPRY2, PRKCE, HRAS, SUFU, TBXA2R, MAP2K1, COL5A2, EIF4A1, PIK3R1, POMC, LRP6, HTR2C, SFRP4, YAP1, PIAS3, JAK3, SMURF1, STX1A, EEF2K, FCGR2B, SNX19, IQGAP1, NOTCH1, CTNNBIP1, IGFBP5, IGF2, CSNK1A1, DYRK1A, KRAS, BGLAP, CDK6, CLU, E2F2, NTF3, HIF1A, FOXO1, TERF1, ATF4, CD93, KIT, CERS2, DAPK2, IRF4, DTL, RICTOR, CASP8AP2, CSF1R, IL34, CCNT1, STOML2, RHOC, E2F3, SPAG9, PTK2, SOD3, WNT7A, NR1H4, IL17A, CDKN2C, NAV3, L1CAM, HMGA2, TMEM64, RPS6KB1, PIK3CD, HMGB2, LGALS9, TRIM32, TGFBR1, DLL4, RAD50, ADAM9, HDAC6, CTNNB1, NOS3, NOX4, CPT1A, HNRNPD, CREB1, ENG, VPS18, MAP2K7, FGF2, GPM6B, E2F1, MAP4K3, TAF9B, RPS6KA4, CD8A, SP1, SPRY1, IL10, GPD1

Column: mmc5.xlsx-TotalGO-Unnamed_57
Caption: Multimedia component 5
Genes (691): ERBB2, BCL10, RGS2, BTK, SREBF1, CCND3, CXCL12, DAPK1, ZAP70, NR3C2, SPRED1, JARID2, VPS18, SETD2, LRP1, SDCBP, TRAF3, CIT, PTGER4, SHC1, NFIB, KREMEN2, LPL, MMP24, HOXB8, PURA, TFEB, GCM1, GNG13, TGFB2, NR0B1, MAP3K8, LIN7C, EFNA3, EEF2K, MEOX2, RASAL2, TRIB3, MAPK3, SMAD2, REV1, NPNT, ERBB3, BIRC5, RDH10, FGFR2, PDE4B, TEX261, ANLN, PRDM1, MXD1, FOXO3, CTNNB1, ID1, HDAC9, ATF3, RPS6KB1, PKD1, CD68, ANXA1, CNR1, FOXC1, NRAS, ERCC2, CYP8B1, MCM2, KIF1B, ASF1B, ALOX5, WNK1, HTR2C, BNIP3, KDM6B, CDH5, DUSP10, NSD3, CCND2, RAC1, TAB3, NR3C1, CCR1, KDM5B, HSPA1B, SLC6A3, ECM1, KRAS, SKI, SP1, KRCC1, HOXB7, POSTN, SMAD3, CENPF, GNAI1, DPYSL2, CPEB3, GPS1, MAPK7, ARIH2, PGR, MALT1, CARM1, STAT1, NFKB1, ZNRF3, SLC2A1, GLI1, ABCG2, CXCL10, RAB12, BID, BUB1, ACSL4, LEFTY2, FLOT1, TIA1, TCF7, AKT2, UGT2B17, MAPK8, CDC42, SOX9, WNT7A, ACTB, CLOCK, PIK3CD, JUN, TSG101, PKD2, BAMBI, CORO1A, FASLG, VCAN, SYK, HOXB3, MLH1, NEFL, FGFR3, APC, ITCH, GMNN, HDAC1, KDM3A, BCL2L1, SERPINB9, PITX1, TGFB3, PRKCZ, MAGEA2, APOB, ACVR1C, CAV1, BRD7, CCL5, ACVR1, GJA1, MYCN, RPL11, INHBB, TFRC, MBD2, TRIM8, FGFRL1, DVL1, DLL1, FOXG1, TRIM11, CAMK2G, RET, HIF3A, PRKAA1, PCGF2, CCDC88A, PIK3CA, FGB, CBL, PDGFC, L1CAM, RAB14, RB1, HNF4A, FGG, BMAL1, GPC3, RAP2A, XPA, NR1H4, CKAP5, ILK, EDN1, STK40, SLC6A4, TGFBR2, IL17A, ABL1, TICAM1, JAK2, PTTG1, SECISBP2, IL4, PRKD1, KLF2, PRKDC, ALCAM, LHCGR, REL, ROCK1, JAK3, BCL9, ITGB3, IL10, TACC3, ERN1, BCAR1, TAF9B, HADHB, PPARA, SMO, YWHAG, ICAM1, VSNL1, MRE11, ACTR2, E2F1, PIK3R3, BCL2L10, REST, RAB5B, SLC1A2, RASA1, OLR1, BCL6, MMP9, MTOR, RNF2, FASTK, TNIP2, IL17RB, TRADD, FOXA1, BMP7, PPP2R5E, S100A8, ITGB1, LAMC1, CA2, HK2, TRAF4, LOX, PGRMC1, MEF2D, INPP5A, NOTCH2, MSH2, WNT1, POMC, LDLR, SMAD4, ERBB4, HDAC8, MECP2, EGR2, EZH2, CBR4, SIRT7, RHEB, NOD2, TRIM32, DERL1, ROBO1, LTF, RCOR1, SET, CYBB, PCK1, HMGB2, TWIST1, BCL2, ADAM9, SERPINE1, PMEPA1, TIMP3, DTL, RAF1, ANXA2, IGF2BP1, PIK3CG, VHL, DOCK7, RAB24, ATXN1, SCARB1, TNFAIP3, XRCC5, GSK3B, CXCR2, BECN1, GFRA3, CDK16, PAX8, FOSL1, DMD, EIF4A2, CDK4, INPP5F, DOCK1, SRF, HDAC4, CSNK1A1, TP53, IL13, NMI, MAP3K7, SFPQ, NR1H3, PPARG, SIRT6, SMC1A, PON1, CAPN6, FOXO4, P2RX5, ATG7, YAP1, CCL1, MATR3, TRAF6, PAK2, GIT1, GRIA2, IL11, TF, RASGRP1, KDR, CXCL2, FOXP3, IRF1, ATG4D, RFX6, CACNB3, ANK3, PIK3CB, FCGR2B, FGF8, ETS2, HMGA1, ATF4, ATG5, SLITRK1, TCF4, CAPNS1, PXDN, NTRK2, CASP8, NF1, MAD2L1, CCL2, ESR1, RTN4, FBXO8, SOX4, CASR, SYCP1, KLF4, CCNT1, RAB1B, ATM, GPD1L, IGF2, FGF7, CYP7B1, SLCO1B1, MAP2K1, TOPORS, PIK3C2A, STK11, POU4F2, RHOB, PRKACB, CARD11, PRKG1, LRP6, VAMP2, KAT2B, NTRK3, PARD6A, PRKCB, EPAS1, RAB10, GDNF, NAMPT, MEF2C, WT1, NOTCH3, RUNX2, HDAC2, FGFR1, SPRY2, MEIS1, ARPC3, PDCD4, CCNT2, FOS, ZFPM2, TNFRSF12A, CCNE1, IFNG, MAP4K4, NOX4, NUMB, S100A9, BCL2L11, SPP1, LIMK1, MAPK14, AIP, CDKN2A, PPARGC1A, IRF9, SRC, RAB5A, CACNA1C, CASP3, TIAM1, PDLIM7, UBE2A, CAMK2D, RPTOR, CCNB1, DNMT3A, TACSTD2, AKT1, ITGA6, PRKCE, CLDN1, TCL1A, RRAS, MSH6, SFRP2, GREM1, PATZ1, APOC3, SOX6, NR4A2, PKNOX1, MFAP4, IGF1, EYA1, NR4A3, HOXB5, MAGEA3, PTPN11, STAT5B, TBPL1, OXTR, FZD3, SLC5A5, EIF2S1, LAMP1, APOE, FMR1, MMP15, FZD7, MMP14, ANO1, SLC39A8, RAB11FIP2, AGO2, CSF1R, LGR4, BMP2, RNF123, RAD23B, NOTCH1, GADD45A, ATP5F1B, JUND, BAX, TCF3, RAPGEF2, RAB23, CCNA2, MTDH, SPHK1, SPRED2, HMGB1, IL18, FBXO31, RXRA, ID2, RAB15, MCM8, MET, KIDINS220, AKT3, POLD1, CLDN10, TSHZ3, TFPI, IKBKB, BNIP3L, OLFM4, HRAS, AGTR1, TBK1, MAGI2, TGFBR1, ACKR3, COL1A2, PA2G4, CCNA1, APAF1, TNFSF11, APP, PRKAB1, HIPK1, PTPN1, PLXNB1, TAB2, IL1B, COL4A2, FBXW7, IL12RB2, EGFR, SPAG9, FGF2, SIRT2, GSTP1, ARHGDIB, RHOC, CD276, COL3A1, UPF2, PSME3, CD44, PIKFYVE, TP53INP1, PER1, QKI, CD24, CPD, PLAUR, RAB18, FOXO1, EP300, LEF1, RDX, OTUB1, AGO1, APOA5, TNF, STX1A, GAPDH, TCF7L1, CD1C, MARCKS, LIF, NABP1, NDST1, CBX4, PLK1, TBC1D8B, MAOA, TLR3, PTX3, PRKCD, KIT, HMGA2, MAPK9, COMMD1, SMARCC1, EHD2, PSMD9, RBL2, VDAC1, PEA15, BMPR2, S1PR1, IL6R, FEN1, ITPR1, ATG12, LAMC2, IL6, VIM, BDNF, SPARC, CYP2J2, AHR, BBC3, DDR1, H2AX, PPP1CC, ETS1, BRCA1, RYR3, SULT2A1, PDGFB, SMAD7, PROS1, HIF1A, SRSF1, MAFB, CADM1, ARID3A, EGLN3, TNFSF13, RPS7, NOS3, ESRRA, GNAI2, MYC, LGALS9, CAB39, PIK3R1, MMP2, MMP1, STAT3, CDKN2B, IL33R, PPIF, TNFRSF10B, TYMS, EPHA2, WNT4, TDG, COL10A1, SOD1, CUL5, CD151, CSF1, COL1A1, DKK1, TOB2, RAD21, GATA6, CDH2, MYADM, PTK2B, JAG1, SNCA, GRB2, SUZ12, HES1, DRD1, TBXA2R, YOD1, CCR6, BMPR1A, SCAI, POU5F1, TP73, TP63, IRS2, PRP4K, TERF1, MDM2, PTEN, CDK2, CDKN1A, ATR, MAP3K14, MYO1D, USF2, TGM2, RHOA, GLI3, THBS1, CEBPB, SIVA1, MTPN, PDGFRA, PTPN2, IQGAP1, CTNNBIP1, CREG1, EGLN1, SGPL1, GATA3, TMEM64, COL4A1, PAK1, NKX3-1, TICAM2, KSR1, TTK, CXCL8, KLF13, TIMP2, YY1, USP14
